Source: Rummagene, which extracts columns of genes from supplementary tables. Genes are given as human symbols even where the study used another organism, and not in the table's order.

Genes (292): ABCD1, ABI1, ABTB2, ACP2, ACSM5, ACTR2, ACTR3, ADAMDEC1, ADCK2, ADCY3, ADO, ADRA2B, AFG3L2, AGGF1, AGPS, AKR7A2, ALCAM, ALDH9A1, ALG9, ALK, ANGPT4, ANKFY1, ANXA11, ANXA2, AP1B1, AP1M2, AQP8, ARFGEF2, ARHGEF11, ARL8B, ARSB, ATOX1, ATP2A2, ATP6V0A1, ATP6V0C, ATP6V0D1, ATP6V1A, ATP6V1C1, ATP6V1D, ATP6V1E1, ATP6V1F, ATP6V1H, BAIAP2, BCAP31, BCKDK, BLVRA, BTBD1, C1QA, C1QB, C3AR1, CALR, CAMP, CANX, CARD14, CCDC47, CCDC85C, CCDC88A, CCL1, CCL18, CCL19, CCL22, CCL24, CCL7, CCL8, CCR1, CD163, CD300C, CD48, CD52, CD63, CD80, CD81, CD84, CDS2, CEPT1, CERT1, CHIT1, CIAO1, CLCN7, CLEC4E, CLPB, CLTC, CMKLR1, COMMD9, COQ2, CORO7, COX5B, CSF1, CSF1R, CXCL9, CYBB, CYC1, CYFIP1, CYP19A1, DAGLA, DHX57, DLAT, DNAJC13, DNASE1L3, DNASE2B, DOT1L, EFR3A, ELK1, EMILIN1, EXOC1, EXOC5, FAM32A, FANCE, FCER1G, FDX1, FGR, FH, FKBP15, FLT1, FOLR2, FPR2, FPR3, FTL, GABARAP, GGA1, GLB1, GLRX2, GORASP1, GP1BA, GPD1, GSTO1, GUCA1A, HADHB, HAMP, HAUS2, HEXA, HEXB, HK3, HPS1, HS3ST2, HSPB7, HSPH1, HYAL2, IARS2, IFNAR1, IGSF6, IL10, IL12B, IL17RA, IPPK, ITGAE, ITGAX, ITGB1BP1, KCNJ1, KCNJ5, KCNK13, KCTD5, KIFC3, LAIR1, LAMP1, LILRA2, LILRB1, LILRB4, LIMD2, LONP1, LONRF3, MAPK13, MARCO, MFN1, MMP19, MRM1, MRPL12, MRPL40, MRS2, MS4A4A, MSR1, MT2A, MTMR14, MYBPH, MYH11, MYO15A, MYO7A, MYO9B, MYOF, MYOZ1, NAGPA, NARS1, NCAPH, NCKAP1L, NDUFAF1, NDUFB1, NDUFS2, NECAP2, NFS1, NOP10, NPR1, NRBP1, OGFR, OS9, OSBPL11, OTUD4, P2RX7, PABPC4, PDCD6IP, PDCL, PDE1B, PEX19, PHLDB1, PICK1, PKD2L1, PLEKHB2, PLEKHM2, POGK, PRDX1, PTGIR, PTPRA, RAB3IL1, RELA, RIN2, RNH1, RRP1, S100A11, S100A6, S1PR2, SCAMP2, SDCBP, SDS, SIGLEC1, SIGLEC7, SIGLEC9, SLAMF8, SLC11A1, SLC1A2, SLC25A24, SLC25A46, SLC31A1, SLC38A7, SLC39A1, SLC66A1, SLC6A12, SLC6A7, SLC9A6, SMG5, SNAPC2, SNX1, SNX2, SNX3, SNX5, SPG21, SPR, SRC, STIP1, STX12, STX18, STX4, TAF10, TBC1D16, TBC1D9B, TDRD7, TFEC, TFRC, TIE1, TMED5, TMEM184C, TMEM33, TMEM70, TMEM9B, TMX1, TNFSF14, TPP1, TREM2, TRIP4, TSPO, UBXN6, UCP3, UGP2, UNC50, UQCR11, USF2, USP14, UTP3, VIM, VPS33A, VPS35, VPS53, VSIG4, VTI1B, WDFY3, WDR11, WSB2, WTAP, XPNPEP2, ZC3H15, ZC3H3, ZCCHC4, ZMPSTE24, ZNF219
Column: aging-13-202499-s001.docx-0-Gene_Symbol
Caption: macrophages showed that the expression of 36 genes was significantly correlated with prognosis (*P<0.05) (**Supplementary Tables 1**)

Paper: PMC7950226
